Gene lists read by software from the paper's tables and supplementary files (Rummagene). Names were converted to human gene symbols, whatever the organism studied; row order is not kept.

Genes (2241): ECHDC1 ASF1B COMMD7 IGF2BP2 SENP2 PRR13 ZNF724 GRIP1 PHF14 MANEA TSPAN5 RBMX MPND NDUFA11 RASSF1 MAPRE1 MRPL1 CCT4 TSLIG3B GNL3L SYPL1 CHEK2 LIMS3 SLC25A33 BOD1 LYSMD2 KHDRBS3 GINS1 DPP9 DSCC1 RPEL1 ACAD9 TFAP4 GMEB1 UBE2J2 STUB1 BNIP3 GPATCH2 SRSF12 UBXN11 RPL13 PPP2R2C TK1 IFITM2 HOXC13 PHTF2 KCTD17 PTS RPS10 SENP1 FBXO27 EDF1 DEK SGO1 CCDC181 CDKN2C NUDT11 ING2 RRM2 RPL27 FARSA LIPG PROSER3 TMCO6 ARHGAP18 APH1A SOX2 SUSD4 HYI PDLIM1 NUP50 MYO5A BARD1 NR3C1 ZNF519 GRB14 COPS6 DTL SPRTN PDLIM2 CCNJ ZWINT FNDC3A HAUS4 CIP2A PCDHGB1 CPSF2 STRBP APIP PRKCA TPRKB KIF14 SOX4 RASSF8 AGTPBP1 ALOX12B ZNF414 DKK1 PRR22 MAML2 EXOC5 NUDT8 MTG1 ANTKMT GDNF PDGFA ADAM11 DNAJC14 SSNA1 UBL7 NSA2 THUMPD3 HELLS ATP1A3 MAP1B RAD50 FADS1 UAP1L1 RAP1GDS1 PPP2R1B MCM4 DHX34 DOCK11 PLSCR4 DDX46 SYDE2 PTRHD1 CFL2 SLC29A1 SRRT ATP13A3 NDUFAF3 SMIM10L1 MAP3K20 LARP1 CDH4 EXOSC9 CEP131 TICRR ZNF439 ATF1 FAS PTRH2 CENPU NOC2L ZNF566 CARNMT1 NDST2 DENND10 TFRC CDK8 U2AF1 OSBPL10 ASRGL1 SPIRE1 CD68 NUMB SLC2A6 NFIB CENPH G0S2 IPO4 FAM13A STK17B DIPK1B STARD3NL GRIN1 SAC3D1 HNRNPA1 CDC25C ROBO4 EPS8 RMND1 RPL23 SNRPC GCDH ZZZ3 ZBED5 RGS9BP HSPA8 ZDHHC20 SOCS2 SOWAHA UPK1A CCDC15 NFIC ZNF26 VPS28 PCNA RPL39L DZIP1L LRRC8C GRAMD1C RNF167 BLVRA NCAPH TFDP2 GMPPB B3GNT2 USE1 EBAG9 KIAA1143 MRPS12 GAN RP1 MIX23 KMT5B ZFP91 MLLT3 GNAZ BANF1 RPL29 MLST8 BHLHE22 ERBIN NHP2 PRR16 KMT5A CDT1 IHO1 CWF19L2 CHRAC1 S1PR5 NEGR1 SMYD2 LYL1 GPR180 DNTTIP2 LY6K NEDD1 RPL4 F12 CHCHD5 SLCO2A1 MTMR2 CLASRP ESPL1 SLC25A25 TNFRSF14 ZBTB6 TMEM88 OTUD4 SMAD9 TANC1 RPS27A RAB23 SIX3 CUL2 ANKRD12 HMMR ZNF33B NEIL3 RPS15A H1-10 HPCAL4 PDE7A ANKRD2 DLK2 TP53TG3C AURKB KRTAP2-2 CETN3 MYB DENND2C KRT81 CCN1 TMEM150A CASP8AP2 RPS14 CSGALNACT2 SATB2 SEMA3F CDCA3 HINT3 CEP55 DPF1 SNX5 ZNF347 STT3B PPP1R35 RAB39A ZCCHC9 RAB1B GLO1 ONECUT1 EZH2 E2F7 CLVS2 THAP5 CEP41 PTGES2 TMEM39B ARHGEF39 CFAP157 CEP72 SPX TPX2 DAGLB EIF5B NDUFAF8 ZC3H11B ARPC1A PARPBP FARSB PER2 WT1 PIMREG VASH2 PIK3CG ZFP28 THTPA MBTPS2 NME3 EFHD1 CDKN3 TBL2 PNO1 ABHD11 ACADM HNRNPUL1 LRRC4 NDC80 MRPL53 POU2F2 SLC35C1 HOXB2 ACTR3 TAF3 BAG4 NR1D2 NR1D1 RUVBL2 ZDHHC6 RACGAP1 GAR1 NOP58 EFNA2 NBEAL1 MRFAP1 MTDH IMPA2 TOMM40L KCNJ6 NFKBID ERCC6L2 ZCCHC4 DGKH DVL1 ADAP2 OCIAD2 CDCA5 CDC25B FJX1 GTPBP10 PREB TTPA PAFAH1B3 CWC27 THAP7 PSMA1 GLYCTK NSUN6 RPL10A EME1 GTF2H2 TMEM121 CASKIN1 ANKRD34B PPARD HEATR1 ZNF418 HMGN4 CDC45 TEAD4 ZNF385D NOC4L PATE2 DDX28 RAD51 RAB29 SIM2 CELSR1 PNKP ARL5A MAD2L2 NSMCE4A PRR36 HMGN2 COQ7 ALDH18A1 ANKRD36 PITX1 TMEM223 CPAP FUZ CALHM4 GTSE1 MED11 RPS17 TMEM17 CUEDC2 RPS3A CKMT1A ZGRF1 NIP7 SEPTIN11 SNRNP35 TSNAX DIPK2A SUPT16H DNA2 KIF15 PIM1 NSUN2 CCNE2 FPGS XPO1 KIF4A HRAS UNG CENPE ZC3H13 CKS2 SLC4A3 DEPDC1 RNGTT FAM89B LTN1 CHAF1B TUBG1 KIF20A CD93 SPTSSB CCDC86 TLCD1 ZNF471 NT5C2 ATF3 NOP53 RMI2 SACK1D GPAM SIRT1 HDGF RFX5 BLTP3B RPL8 WDR4 NACA TMF1 DGKA CPLX2 SLC33A2 KIF20B METTL18 UBE2S OIP5 CLOCK UBL3 EIF3F CARNS1 NOS3 HOXA9 PSMC3 ZNF628 RPL35A ZC3HAV1 GOLGA6C ECHDC3 PUS7L KBTBD6 RPL11 TIMM50 UBE2M DYNLT3 HNRNPA1L2 RPS4X PDK3 MOCS1 PIGQ COP1 CENPS RPL27A ZBTB22 HP1BP3 FBXO38 TLNRD1 CYC1 EIF4A1 MCTS2 TBC1D23 MCIDAS FAR1 ZFAT POLQ DIAPH2 SRFBP1 LBHD1 STOML2 SRP9 PRRX2 DNMT1 ZNF101 AMD1 DDX39A VMA21 CCT7 KIF18B PDIK1L EIF3E ALG10 HOXA13 ANKRD49 TIAL1 DLX2 HAUS7 RB1CC1 ERCC1 PACS1 TMA16 FBXO5 CSK POLR2E FAAP24 PTBP2 PKDCC BRCA1 RPS6 CEND1 VPS4A VPS54 ZNF780B DNAJB12 CKAP2L MSRB3 C8orf88 BEND3 SLC4A8 CFD ZNF100 ANKRD16 MRPS33 CGAS MAMSTR ANLN SAT1 TIMM13 ARHGAP33 ZNF581 SAR1A NUDT6 TACC3 RASGEF1C TTI2 COMP TMEM170B HNRNPU TEDC1 EGFR RTEL1 CMC2 SHLD2 DBF4B MCTS1 TOP2B ZNF45 VHL B9D1 PCID2 TUBB8B BICRA DUT RTN4RL1 CEP57L1 FNBP1L WDR5 PIKFYVE TBX1 MRFAP1L1 MRPL50 UAP1 FNIP2 PTGFR ANKRD9 SCOC RBM14 PRIM1 RPL12 HSD11B2 BORA IL1RAP PDF AIRIM CARMIL2 USP5 RAD51B TRABD2A MTBP LRTM3 CCP110 GPS2 NCBP1 PCGF5 LRRC10B ING3 RPL22 PKN3 RPL14 ARHGDIA B4GALNT1 LSS CENPK DSTYK COX17 ALMS1 ZFP30 TMEM158 EIF4B AKNAD1 KCTD9 CERS1 MNX1 CNIH2 RABGGTB TBC1D30 ETAA1 RECQL TMEM198 ATP8B3 RFC5 EXPH5 LFNG ASL ASPM TNFAIP2 RPS2 CDK1 WASF1 POC1A DCAF1 INTS13 PMM2 CDK4 CKMT1B HNRNPD ABHD16B BOD1L1 SMG7 ANAPC10 UBP1 PAOX CCDC117 LSM5 BCOR UXT TFG FAM20C RPL41 MUS81 ANXA2R ZNF445 NAV2 INO80B SMN2 PUDP PTPN4 CDC7 RAD23A PSMB9 MICOS13 SETD7 SAPCD2 CCDC110 CDC20 KCNS2 MSRB1 RHOXF2B SNRNP40 TBL3 SEC23IP KIF23 CCNB1IP1 LSM8 CEP152 GEM LRFN1 INPP5F EEF1B2 ANAPC15 TASOR2 XRCC2 C19orf73 ZNF609 DEPDC1B ERI1 CCSAP MPP7 ZNF69 MED1 DHX33 NKAIN1 EEF1AKMT2 HOXB4 HDAC8 DLX1 ID4 KLF2 ITGB1BP1 GPR37 LMNB1 GSTZ1 CENPC EFEMP2 CENPN TUBA1B ZNF492 ADSL CITED1 ZC3H7A ZCCHC24 BMAL2 SPRYD3 PAXX HNRNPM GNAQ DCLRE1B HMBS NUSAP1 FABP5 SENP6 PDPN MPDU1 ST13 ARC NOC3L THUMPD1 MCM8 SCAF11 KLHL14 PTMA RAD54L PNP GAS2L3 STMN1 ZNF524 JADE3 AGPAT5 PPM1E POLR3G RIN1 KIFC1 HMGB1 SAAL1 MMAB SUV39H1 EGR1 SERTAD4 PGF ST8SIA6 TCP1 SIGLEC10 PTGS2 SMN1 RIPPLY2 PAK1IP1 MT2A COA3 SNX7 SLC25A17 NAA80 INSYN2B RASA3 MAPK14 ZNF799 NRGN SCAND1 ATPSCKMT MBNL1 NXPH4 GEN1 SLC26A1 C8orf33 YARS2 TRPC3 SLC7A6OS RPF1 ATF4 CRIP1 TUBD1 ATP6V1E2 HNRNPH1 JTB FOXA1 RNASEH2C IFITM3 PTAFR DDIAS LIG1 SMUG1 REX1BD NCAPG EEIG2 NUP107 CLNS1A UBE2T P2RY1 TVP23B HOXC9 GAMT PET117 SLBP MYO5B NDUFS5 WDR75 GGCT LBR NTHL1 NDEL1 TMEM200B SAMD8 ATF2 KIF2C LIN7C NEURL1B AARS2 PDS5A TMSB15B LHX2 L1CAM PPP4R2 RBP7 CDC27 HBQ1 PLPPR5 HPF1 AURKA MAD2L1 ZNF135 WDHD1 TUBE1 SLC6A9 ZSWIM9 METTL1 AVEN TMEM151A RBL1 SKA1 USH1G H2AZ2 PPP3R1 SPNS3 ALDOA TRMT2A CLMN CIAO3 SCAMP3 RPS24 MRPL12 UTP20 CCNB2 RRAGD OXA1L RFC2 RBBP6 SGTB CENPW RSRC2 KPNA1 MTFP1 DNAJC30 E2F2 PRX CENPF SPHK2 MRPS28 DMC1 SFR1 FN3KRP RPS7 ANKRD18A CENPL PSRC1 GRAMD4 MDFIC DDAH1 MOCS2 B4GALNT4 CBR3 LRRC19 NIFK MANEAL MRPL46 ATOH8 HOXC8 NKX2-4 QKI BRCA2 SNRNP25 DRAP1 CNTLN MC5R LDHA SMG9 SLC71A2 FOXO1 HEG1 TUBB6 NCAPD2 USP51 RPS18 THOC7 LRRC46 FAM149B1 SLC43A1 TPPP ZNF518A NUDT13 KCTD16 RHBDL3 WDR76 MSRA CMIP FIZ1 C19orf53 TAF9B IRX5 BRI3BP MED30 GDAP1 SNAP91 EPHB2 RPS27 ELOVL2 LEF1 ARHGAP29 HYOU1 PEX39 PUM3 OGG1 RAB3IL1 APBB2 RPL15 CYB561D2 HSD17B8 DIAPH3 RPL38 CCDC77 AP2S1 SLX1A LRRFIP1 SLC39A3 CLDN5 EMG1 IMPDH2 PI4K2B DDX1 GLUL SGMS2 DHCR24 SRSF2 DBNL GIPC3 ZNF383 CCND2 PBX2 SKIC2 DUSP9 SRSF3 TGFBRAP1 C3orf80 BARHL2 FEM1B UCHL3 GALE DLG3 ADI1 SETD3 TMEM168 BRME1 MSL3 CEPT1 ERCC6L DUS3L LINGO1 HS2ST1 ROMO1 TRA2A EXOSC8 TATDN1 MOB1B WDR43 ARMC1 ASH1L BMI1 ETS1 QSER1 BIK ZNF292 REL GMPPA AMDHD2 BLMH SLITRK5 LYRM7 EIF1B KPNB1 NMRAL1 RCC1 ADAT3 PPP1R2B MPHOSPH9 CCT5 APC2 RSF1 PSMA7 EEF2 ZNF701 MYO1C TEAD1 MGAT2 IRX3 RMI1 RPA3 KRTAP2-4 STX8 RPS6KB2 EXO1 PELI3 RAD18 CKB TIMM10 RPL6 KCTD12 VSTM1 PHF5A PIGM CEBPG BUB1B NPRL3 GALNT13 RPE SLIRP POLG2 PRPH ABCE1 POU3F2 MCUB TTLL7 PDE10A GRAP TKFC NKX2-5 PCIF1 NTM YBEY NAXE RPTOR PRPF38B SLC25A11 UCP2 ANP32B XRCC3 VCF1 PLEKHG2 STK26 TTK EXOSC3 TMC4 SNRPB MAMDC4 ARHGAP21 EXOSC6 NUF2 USP34 MAP9 ZNF485 CCNA2 RPS3 ATXN10 SMPD2 SYT14 CEP295NL CST6 FNBP1 PPARGC1A CDO1 C1QL4 PKMYT1 CNTROB RAC3 TRMT112 ABCG4 SPC24 ZNF680 CAMK4 RBPJ GINS2 ATAD5 UBE2V2 ANKRD18B EMB TMEM209 ZNF804A FAM174C PALM3 MTMR12 HNRNPA1L3 STXBP1 RHPN2 ZDHHC22 JMJD4 CGGBP1 PHLDB3 TFAM ITFG2 SHROOM1 PCLAF EIF4G3 PDK1 UCHL5 WDR35 FAM131A SPATA24 EXOC7 PIGO FEM1A SH3GLB2 PIANP ZNF649 BATF3 MRPL37 RANBP1 FOXJ1 ABRAXAS2 CCDC8 CCNB1 E2F1 SNRPG DHFR THAP9 STIL TP73 TRAPPC10 EPHB4 ENTPD8 MINPP1 ENY2 HTRA2 DPYSL5 RPL37A HMX3 ORC1 CRH SF3B3 TUBB SLX1B MKI67 OLIG2 CIT SKA3 TBC1D15 FBL ELK3 PSMD7 JPH1 GYS1 RIBC2 SAMD11 UFSP1 CCDC184 DDX21 RIOK1 TNPO1 GPR146 CHTF18 ANKRD36B ZMYND8 TBX21 AKAP5 PCDHGA4 ZNF480 MCM10 IGSF3 HDHD2 NAA40 MRPS16 NAGS ADK GAS1 ZBTB42 PGK1 PLK1 GTF2H2C ILF3 RIMS1 CEP57 HYPK POLL MAFA MTCL3 DDX49 BLM AHNAK WBP11 RAPGEF6 CHORDC1 GTPBP4 MGAM CHMP6 SHTN1 HNRNPA3 PPAT ARHGAP11A EEF2K BACC1 MCM7 ZNF200 PPP2R5E AK5 USP40 TMOD2 SRSF10 TOMM40 GBX2 MIER1 CAMK2N2 LHFPL2 SNRPE ZNHIT6 RTN4R PGGHG CAMKV STRN RUMY1 PHOSPHO1 CD9 PDCL HNRNPA2B1 AURKAIP1 FOXM1 TMEM107 CDCA2 PRMT3 LYRM2 GPC2 MTRR ENOX2 NRARP RFK RPL7 FUOM HORMAD1 ADD2 TSSK6 EIF3G KAZN C21orf91 EN2 ELAVL3 RAP2A SPDL1 ZBTB12 MLX JUND SLC25A52 PTGER3 HUNK NUDCD1 PSMC5 SLC15A4 SIX1 GINS4 EIF3L ATP8B2 TACC2 TARDBP BBIP1 INCENP KCNG3 CBR1 DET1 SERBP1 AXL SRRM1 YES1 HUS1 FAABTP SYN2 EMC9 CLSPN YY2 GPC6 NUDT3 KCNC4 FAM111A GAD1 POLE SAP30 ENTPD2 EIF2S3 LNPEP PCGF6 KRTAP2-3 DRP2 PKP4 METTL27 IWS1 PHB2 CWC22 SARS2 HNRNPC EEF1A1 TLR10 DYNC2I2 GEMIN2 MEN1 TAF1D MYCL SRSF7 MRPL24 PGM2 HAUS6 WDR89 SEPTIN6 HAGHL TSN FBXL7 PSMG1 TMPPE AP4M1 KLF11 TCAF1 ORMDL2 C8orf58 NUDT15 PBK TMEM234 BRWD1 NEXMIF NEUROG2 PPP4R3A TMED10 FEN1 FUBP1 CALCOCO2 ADGRA2 HEMK1 RHPN1 TRA2B INPP4B MRPL51 SHISA3 LIPE RNF168 BUB1 CLTA GOSR2 DNAJC8 LRP8 IRAK1 EIF3K PAK2 ATP11C PRMT1 RPL18 CENPA PCDHGA5 FANCD2 MGAT3 MRPS7 SMNDC1 HMGB3 TAF1B TMEM143 POLD1 H2AX FANCG STK38L DNAJC17 KPNA2 TTC31 NLRP3 TRMT6 PTTG1 USP16 USP32 ALG14 LIG3 TWSG1 PACSIN3 TCEA1 RWDD2B CEBPZ CHML PEX10 CYP24A1 C5 FBXO28 RPL28 C2orf72 CLDN3 SCHIP1 CEP44 THSD1 RPL35 MLH3 MRTO4 FARP2 FLOT1 SRSF1 LYNX1 AASDHPPT PIF1 FASN TRPT1 FANCA ZFHX4 DSN1 TMEM106C B3GALT9 RACK1 NHLRC2 BPGM WDR62 TMEM256 ECSIT METTL26 MYBL2 BORCS8 RPL26 SSH3 EEF1A2 RRP36 IQCC MUTYH ARFIP1 RAB24 RPL32 RNF13 CEP78 WASHC3 RPL26L1 RUMY2 ZCCHC10 ZYG11A MED22 NEK2 FANCB CCDC85B C12orf43 NPM1 HMX1 KLHL9 BMP6 GABBR2 TMEM97 ARID3A FAAP100 UBE2C TMEM258 MIS18BP1 NCBP2 ZNF324B SGO2 PSMB2 ACD MAPK6 RPS8 G2E3 CACNA1H TRMT10A SENP3 RPS6KB1 POLD2 RAD17 MOK TAF11 TRMT61A IRGM CAMK2D AFF4 TEF E2F8 FDPS SMS HSPH1 TVP23C SLC27A4 PIAS2 PSIP1 TXN OGFOD3 BLOC1S1 SLC29A2 FAM8A1 KNL1 CXCL2 SLC25A5 MASTL ZFP36L2 CZIB DOCK10 SLC25A10 CKS1B FYTTD1 POLR1G RRS1 DR1 ZNF197 MTHFD2 ATRX SHOX DCLK2 NHERF1 COA4 ZNF611 NUCKS1 ARAF PIM3 FAM120AOS SUCLG2 GPN3 LIMS1 BDP1 CAMK2N1 SNRPD2 MPI CADM1 PUSL1 STARD9 HNRNPUL2 GRAPL ZNF460 HDGFL3 BNIP1 GKAP1 TUBG2 BTBD2 CCDC61 TMEFF2 SMC2 TMEM263 ADCK5 SARM1 JMJD8 CPNE1 PCDHGB2 GNG4 DDB2 CHMP2A IRF5 HSPE1 ZNF146 C17orf67 CYP2E1 CPLANE2 ID1 PTX3 SCLT1 MOB4 LIN28B HSPD1 C16orf86 SHOX2 DMBX1 RPL23A PFDN6 TGDS NOTCH1 FBXO43 EIF4EBP1 PTGES3 RPS11 NUCLEOLIN ATAD2 CRTAP SCG2 RPS9 FOXC1 IQGAP3 DBF4 RPL9 BRD8 CDC6 ECT2 ADCY9 ADAP1 SLC25A1 STARD5 TENT4B C9orf72 GATA2 AFG2A HMGA2 WDR18 SSBP1 AHNAK2 SLC1A3 TEX15 EPM2AIP1 CCDC121 ZNF583 PLOD2 UVSSA HTATSF1 TERT DCLRE1A ZNF699 LLPH SAA1 ZNF443 GALNT1 CREB3L4 PRKAR1A MAPK11 MRPL27 MAGI1 PRSS21 RPL30 SPAG5 TXNDC5 EIF5 C19orf47 TIPE3 RPS23 PCDHAC2 SSB PRP4K PYCR3 PPDPF RPL36AL RRM1 ZFAND1 RPL17 PDE4A RPL3 ADRB1 MATK ZNF738 LCA5 HGH1 PDS5B SUMO2 IFNAR1 NDE1 TCF3 ANKRD62 SLC25A6 HBA1 NPR1 RAD52 PGP COQ6 RSL1D1 DGAT1 SNRPD1 FIGNL1 RIF1 RHNO1 POLA2 FBXO45 DTYMK SMIM20 NOL10 SREBF2 CNRIP1 SMIM7 APPL1 PITPNC1 C1QL1 FZR1 SLCO4A1 CRLF1 MIA2 AMZ2 GPR19 ZMIZ2 DGKE HYLS1 TCF19 LCMT2 SPIN4 OPLAH CEP135 NOL7 VEZT SEPTIN7 ALKBH8 CYB5B ANTXR2 NDUFB11 MRPL20 CATSPER1 MRRF SUV39H2 CAPNS1 APLN COBLL1 TIGD5 MYBBP1A SFXN4 MCL1 ZFAND2B PABPC1 ADGRB1 H2AZ1 SUPT3H KRIT1 RIMBP3C PSMB6 RPL36A PPA1 LUC7L2 SLC25A3 NRIP1 PREPL ANKRD36C ALYREF SLC25A39 TRIQK GREB1L NLN FAR2 MAGOHB YWHAH DOCK9 DDR2 ZNF695 NCAPD3 IRF2BP1 KDM8 PALS2 PEX16 RECQL4 MAN2C1 CCDC142 CTDSPL2 MCM2 MRPL9 NAA38 EIF4H KNSTRN MRPS18C TAX1BP3 BTF3 SMC1A TRIML1 COPS2 NAGA REXO5 CPNE3 VPS51 HSPA14 NXPH2 SMC4 TSEN2 ANKRD39 CLDN16 RELL2 TGFB1I1 ZC3H15 PPCDC NOL8 RPRD1B PRC1 ZNF446 TUBA1C UBE2Z POLR3A SRBD1 CA2 EBNA1BP2 TYW3 TSR3 BCL7B NKAPD1 SSRP1 TP53TG3 SFPQ CCNF MARS2 GPN2 LENG1 TCF4 WDR5B HROB ZNF586 PTGER1 PABPC3 PABPC4 RPL34 CTSV CXXC4 ERFE TMED6 CEP83 PPFIA2 CBS NME4 RGS10 PGBD4 PRMT6 TLCD4 NUPR1 SET CENPX TUBB4B TRUB2 NT5C ACTN2 SNAPC5 PURA VRK1 UTP11 MTHFD1 LRFN4 RPUSD1 TMEM87B SLC7A5 KCNB1 HOXB7 NSRP1 SFXN2 CYTH2 SOX17 EXOSC2 ZNF582 ACTG1 HMGB2 CCDC71 PRR11 MRPS34 TTBK2 CRYBG1 OSBPL6 TFB2M CFAP97 ARFGEF3 ITGA6 NLE1 GCFC2 YARS1 YWHAE AVL9 VCAN TXNDC2 RPL37 LDLRAP1 ZDHHC21 TTC33 GRK6 ESYT1 MCM6 HOXD13 KCNK2 TYMS ALG10B TEDC2 MCM5 QRFPR CES2 TFDP1 KCNJ12 ZFYVE9 LRP6 ARHGEF28 BIRC5 ACSS2 ZMPSTE24 ZNF576 RPS15 VGF SRRM3 DPH6 UBE3A UST FDFT1 RHBDD1 TOE1 HASPIN DCAF12 SEPTIN5 TULP4 NDUFAB1 GPT2 MRPS31 TTLL6 EIF2S3B HIGD2A PSMC1 TRMT5 JADE1 DPY19L1 MSH5 CCDC18 PFAS NOTUM RPS25 CCNA1 KRR1 RPL36 IL17D SMAD5 CENPM FRAT1 CRACR2B CKAP2 WDR13 IVNS1ABP DHX15 MRPS17 LIN7A PLAC8 NOPCHAP1 KBTBD7 FPGT OGFRL1 NAT10 LGALS1 HMGN5 SLC9A8 GOPC ZNF17 CEP192 SRM ARMC6 CSKMT METTL2A MRGBP EID3 SLF1 ZRANB3 RPL13A RRP7A MLH1 HDDC3 KCNJ3 DARS2 CBX3 AK4 C4orf46 SLC6A15 NECAB3 PUM2 UPF3B ZNRF2 NCAPG2 KIF26A RPL39 PLSCR3 SOX18 GADD45B PPP1R14A BRIP1 COMTD1 NTAQ1 PLK4 PPP1R15A PRPF18 CKAP4 RFC4 BCKDK ALDH1L1 KIF1A CDCA8 SLC47A1 CS AHCTF1 ZNF507 DLGAP5 RPL18A MESP1 ABI2 SIPA1L3 SLC7A11 LRRC20 KRTAP2-1 STIP1 SLC9A2 RPP14 UTP23 RBM17 EIF3D EIF2A WASF2 RCOR1 SMARCA4 NIN ENSA ZNF764 MRPL3 EIF3B ZNF283 GABBR1 TXNDC17 RPL24 RUMY4 WDR24 MRE11 RPS16 UCK2 PELI1 FIBP RPL19 CORO1A RNASEH1 CD70 GABARAP RAI14 ZNF527 ATG5 MRPL23 H2AJ RGS19 HOXA7 RAET1E RPL10 ZNF235 AP3M1 SPC25 PRKD1 TIMM9 ZNF70 B3GLCT SNAPC3 SLC2A4 RNASEH2A NUDT1 SKIDA1 RRN3 PLEKHB2 CRIM1 NFIX NR2F2 KCNQ5 RAB14 DNAJB7 GTPBP1 LRRCC1 TMPO UNC13A ZNF619 GPANK1 RRP15 MTRFR GLRX5 HJURP UQCC3 OSGIN2 LIMS2 KRT2 FAM81A RASA2 RPL21 ZNF546 FAM149A FZD7 TPT1 BNIP3L IDH2 GRHL1 CACHD1 IFT74 NSD2 UTP18 GDA WNT10B INSYN1 SAMTOR PLEKHN1 LYPD6 COA6 ELOC PHF7 RPL31 LIFR CDC42EP2 TMEM141 ENOSF1 TMSB15A GRK4 PARP1 NRM ARHGDIG PFDN4 CXXC5 ZNF584 STAG2 RPL5 PTPDC1 ETV2 DHPS SIVA1 TAC1 TSEN15 NOL4 PDLIM3 C9orf43 RBIS ECSCR TROAP YBX2 C2orf76 MTCH2 CREBZF GNL3 PCBP1 NUDT12 KIF11 HBA2 PHYHIPL ZC3H10 GABRD MZT1 APEX1 SF3A2 CDIPT EMP2 GMNN AGAP2 RPS13 ZBTB2 E2F4 WNT5B POLR1E PPP1R2 MRPS18B KIF1C SCD MRPL28 SETSIP ZNF800 C7orf57 CTRC MND1 RFC1 TMEM160 TOP2A CHAF1A CEP290 GNB1L WSB2 C14orf93 CDK2AP1 PRTFDC1 CTNNAL1 DMXL2 F2RL1 TOMM22 SLC16A3 ZNF221 ARL6IP1 RCAN3 CENATAC MTAP TELO2 HOXA10 TPD52L1 WDR77 KRABD3 CENPI NDUFA8 PDE8A ZNF367 SLC25A40 LPIN2 SAMD15 DIRAS1 AP3S1 SNCB RPL7A LRP3 CCSER2 SNAPC2 SMCHD1 BOLA2B ZNRD2 PAQR4 RPS26 TMEM65 CHAC2 CACNG7 FOSL1 RPL7L1 CCDC22 NDUFB10 LRRC3 ADRA2C RFTN1 ZBTB8A DFFA FUT4 PTP4A1 IFRD2 SNAPC1 APOOL EIF4EBP3 ZNF704 PKIA ARPC5 MID1IP1 CCS NELFE ZNF98 C2CD4C DARS1 NUDT10 ZNF268 ANO7 SEPTIN3 ASB14 MAP3K9 RNASEH2B TMEM179 KDELR3 LMF2 N4BP2 GET1 WIPF1 FAM111B PRKAR2B POMK ARMCX4 PRKRA LDAH PGRMC1 IDI1 CCND1 APC LIN52 ARFRP1 NOL9 TIGD3 CENPB SDC1 RPF2 ZFP82 CDV3 HMG20B SNX17 HELB
Column: 41467_2018_6247_MOESM5_ESM.xlsx-S2_3_Down_genes_of_shZZZ3-2-id
Caption: with the cells treated with a non-targeting shRNA (Supplementary Fig. 8a–c and Supplementary Data **2**)  Supplementary Data 2

Genes (2254): TTPA TRPT1 SSNA1 LRTM3 PET117 GRAPL CDV3 PROSER3 TIPE3 PIGO DTL PNP SPAG5 SLC9A8 SEC23IP CPLANE2 PITX1 CORO1A MEN1 ZNF800 FDPS MRPL51 MCTS1 RB1CC1 ANKRD18A SSH3 HOXA10 ARHGAP29 FAM120AOS RIMBP3B CDK8 KBTBD6 CEBPZ EXOSC8 PGF PNO1 PLEKHG2 CSGALNACT2 MCM5 VSTM1 FAM174C ENO1 ZFP28 CHMP6 GIPC3 CA2 PDS5B SLX1B LRFN4 LIFR DDB2 CDK1 ARPC5 RPL36AL RFC2 H2AJ TGDS TNFRSF14 CDK4 SCLT1 HASPIN COQ7 UCHL5 ZNF738 BTF3 NOPCHAP1 GPS2 UST SHISA3 RABGGTB NSA2 TIAL1 SMUG1 DNTTIP2 WDR75 ZNF367 MPND TMEM179 NTHL1 MCL1 FANCD2 IFRD2 CEP57L1 KRTAP2-2 EDF1 COA4 RIBC2 SETD7 AP3S1 C8orf88 MED1 PIGM AP2S1 GMNN TBC1D23 LRP3 CRTAP C8orf58 ATXN10 BAG4 KIF11 TRMT10A LIG3 HSPE1 MAP3K9 COMTD1 HSPH1 SHOX2 GYS1 E2F7 TMEM17 TRUB2 LIPE PPA1 PDPN SNRPE SLC27A4 MTCL3 B9D1 SFXN4 CADM1 GRK6 ECHDC3 LEF1 REX1BD ZFAT DZIP1L DNA2 RPL32 HINT3 EME1 TMEFF2 PPP2R2C RMI1 COPS2 NOP53 DSCC1 PACSIN3 RFC1 NRM ZNF385D PIGQ MAMSTR CTSV NAGS RNASEH2C POLR1E CBR1 PTBP2 JADE1 EIF2S3 ETAA1 NOTCH1 JMJD8 FBXO5 NDST2 ZBTB8A B3GLCT C17orf67 SHOX STRN C3orf80 MESP1 CFD TRMT112 ESPL1 ANO7 U2AF1 ENTPD2 SLC25A6 TSNAX AKNAD1 TMC4 POLR3A TSEN2 PEX10 CDKN2C C7orf57 UTP23 INTS13 MAD2L2 COPS6 HDDC3 NR1D2 MTRFR SENP1 MRPS7 EIF3L MTMR2 MBNL1 PRKAR1A KRTAP2-4 BOLA2B TPTE DHPS ITFG2 ZNHIT6 HMGN4 MED22 HMGN5 PCDHAC2 HJURP ECT2 LRRC3 TENT4B PTGES2 NRIP1 TEDC2 PDK3 MRPL45 EPM2AIP1 MRPL53 SLC47A1 SLCO2A1 KBTBD7 COP1 STT3B KIF1A BPGM FAABTP PTRH2 GPR19 RAC3 FANCG TPD52L1 NXPH2 B4GALNT1 LYSMD2 CARNMT1 ARHGDIG CARNS1 CALCOCO2 TOE1 PHF7 PDE10A CASKIN1 PDLIM1 PCBP1 SLC39A3 ADGRA2 UFSP1 LFNG SPTSSB AP3M1 PPP1R15A RHNO1 C19orf53 LRFN1 PRPF38B BIK PPFIA2 B4GALNT4 HMGN2 MED11 RTEL1 CRACR2B RRN3 KIAA1143 H2AZ2 GRAMD1C PTTG1 SENP6 QRFPR EIF3F GDNF ZNF628 RPL15 GCDH SLCO4A1 TUBB HGH1 WDR62 TIGD3 FRAT1 EFNA2 LRRC8C PCDHGA5 ANTXR2 SAMTOR EGFR FNBP1L SIPA1L3 SPNS3 TIMM50 CCND2 ATF4 MRFAP1L1 DVL1 BUB1B CENPB SLC25A3 ROMO1 RFTN1 GLRX5 PRX NACA KRT2 CWF19L2 IFITM2 MCUB DSTYK SNAPC1 PLEKHN1 RPL24 ZNF347 TMEM107 ZFYVE9 CES2 EPHB2 HEATR1 TGFB1I1 MTHFD1 STUB1 TAC1 RIOK1 MYBBP1A CCT5 FBXL7 ALKBH8 KIFC1 PDCL LARP1 CEP290 IMPA2 CISD3 NEURL1B HIGD2A PIANP UNC13A ELK3 MAPK11 TUBA1C SSBP1 PRTFDC1 SCOC TLNRD1 CBX3 SPRYD3 TP53TG3C SFPQ CLSPN FAR1 RPS26 RPL37A BCL7B F2RL1 SLC25A53 HSD17B8 ORMDL2 TFRC DNMT1 SIX1 NAT10 GTSE1 SLC16A3 ZNF519 XRCC2 ZCCHC24 THUMPD3 RRAGD ZNF292 ANKRD49 HYOU1 LDHA CEP152 SOX18 CCDC85B WSB2 HMX3 CAMKV C1QL1 MTHFD2 SAC3D1 ID1 EIF4B PDGFA METTL18 ABI2 ITGB1BP1 CEP78 TOP2A NCAPD2 EEF1B2 CCNB2 UQCC3 CEP55 CLOCK ECSIT KRT81 RPS3A DGKE G2E3 SLC71A2 TCF4 H2BC9 SGO1 DIAPH3 GMPPA SLF1 SMAD9 SCD ALDOA CDO1 JTB TMEM151A MPHOSPH9 MAGI1 ADCK5 RWDD2B WDR13 RPL9 EIF4H HNRNPC H2AZ1 ASF1B ATF3 IFT74 CCDC71 GPANK1 ZNF507 ASB14 ACTR3 ADGRB1 ADSL NUCKS1 PHF14 MGAT3 WDR89 ZNF566 RIMS1 MCM2 PRKCA LMNB1 HMGB2 ZNF471 CLDN5 MYO1C RMND1 TMA16 SRM CBR3 HPF1 TP53TG3 DRP2 RPL35 LIMS3 ALG14 APLN EGR1 TAF1B PTGFR SLC7A6OS BOD1L1 LINGO1 TMEM150A EIF2S3B DNAJC17 TFAP4 YY2 STXBP1 POLD2 C16orf86 RPS23 FPGS STIP1 TCEA1 RGS19 ZFAND2B SRRM1 TBX21 TMEM263 CD93 MAFA CCNA2 BLOC1S1 EEIG2 SGTB TEDC1 ANKRD39 GPATCH2 MRPL9 GNAZ PAQR4 TICRR CERS1 KLHL9 PCNA FARSA OSBPL6 CITED1 TXNDC5 RACGAP1 PRR22 NHLRC2 CENPA EIF3E ERCC6L NUDCD1 SLC9A2 NHERF1 CIP2A ADRA2C NME4 MIER1 NSMCE4A CACHD1 SMIM7 GRB14 CIAO3 PBK CHCHD5 MASTL PPARD COA3 ANKRD34B KPNA1 CDCA2 MPDU1 FOXA1 GAMT TERT EXOSC2 F12 TAF11 UCP2 SIVA1 LIN7C DOCK10 RPL13 PLPPR5 AARS2 PTGES3 DDX1 ZZZ3 CCP110 ASH1L FEM1B SNAP91 LRRC20 MRPL28 CENPK RPS6KB2 SNCB RPS17 DPH6 ZBTB6 RPL36 ACAD9 POMK GINS2 MSRA RPL8 CDKN3 PDLIM2 CCSER2 ARHGAP11B MCM4 GLO1 COQ6 APC RPS13 CEP41 MCM6 CEP135 SPC24 PPM1E ZC3H13 WASF1 RNF167 CYB5B RRP15 DNAJB12 ZNF576 DKK1 CLVS2 PAOX FOXC1 ARAF TMEM256 NEGR1 SARM1 SNRPG RSF1 EXOSC3 TBL3 MPI PTGER3 EID3 OXA1L APBB2 SFXN2 PEX16 ZDHHC6 ZNF699 MTG1 USP16 PTGS2 PGBD4 TBC1D30 PELI3 CCDC181 MYB MRPL24 KCTD16 HMGA2 PALM2AKAP2 PRC1 RRP36 P2RY1 KPNA2 TXNDC2 RBM14 HRAS BANF1 DCAF12 PGM2 ZNF98 BARHL2 TXNDC17 NDC80 TMF1 ANTKMT YBX2 DR1 ZYG11A DEPDC1B WDR5 MKI67 INPP4B FAM8A1 DUT PSMB9 KRABD3 RRP7A SACK1D TTLL7 NUDT13 WDR4 MAPRE1 HDGFL3 ASL CCDC86 DMXL2 LLPH LGALS1 TMEM258 RCOR1 TRA2B NOL10 SETSIP ARFRP1 MOB4 MCM10 ARHGDIA PTS CCNA1 C1QL4 EMP2 KCNB1 ALYREF NDUFB10 UPF3B PFDN6 VPS51 IHO1 TTK CENPW PRR11 PPP4R2 C2orf72 SNRPD2 GKAP1 B3GNT2 CCT7 RAD50 ACTG1 MCM7 RRM2 RPS27A SOX2 PLK1 RPL41 ZFP82 RPS4X NUP107 UPK1A CCDC18 MIS18BP1 RPL10 EIF3B RPL14 RPA3 ANKRD12 TELO2 SRFBP1 FBXO27 ENOSF1 RGS9BP NOL8 GNB1L SYT14 HMX1 TIMM10 ARFGEF3 CKS1B MRGBP SPATA24 PCIF1 GPC2 AURKB USE1 GPC6 EEF1A1 NSRP1 HS2ST1 RPS6 SLC7A11 NKX2-5 CENPE SENP3 HAUS6 FARSB PEX39 FABP5 RPRD1B NSUN6 CARMIL2 ANP32B GPR146 SNAPC2 IKBKE USP5 ERBIN E2F8 RTN4R TTC33 GSTZ1 TBX1 PSMA1 ARC NAA38 ZNF609 LCA5 RPL6 APC2 RPS8 SNX5 PYCR3 SLC2A6 ROBO4 CDC20 HOXB7 NLRP3 POU3F2 SAAL1 GOLGA6C UBE2C PPP4R3A N4BP2 MCIDAS FARP2 TOP2B IGSF3 OCIAD2 XRCC3 NUMB CD9 CLDN3 RBBP6 KDELR3 FMC1-LUC7L2 TUBA1B CYTH2 SETD3 APIP CENPI HOXC9 KIF14 GOPC DHX15 KCTD9 NUDT18 MCM8 TSPAN5 MSRB3 UBXN11 TYW3 DDAH1 DNAJC30 AASDHPPT SPIRE1 NUDT3 HOXB4 SLC33A2 TWSG1 TFDP2 SLC26A1 SOX17 STARD3NL FANCB ZCCHC10 SRSF1 SMC2 SMN1 SRSF2 PRKRA CLASRP HELB NDUFAB1 PTP4A1 SMARCA4 CELSR1 TMEM106C SERTAD4 GNG4 ATAD5 JUND ZNF518A RBP7 RPS15 FLOT1 H1-10 CCNF NEDD1 RNASEH2B YWHAH REL TK1 FBXO28 PURA SUPT3H KDM8 KCNG3 ATOH8 SHROOM1 NBEAL1 VCAN CDC25B ZNF583 RAET1E NOS3 BLM ZNF101 RNGTT ZNF70 AFF4 THUMPD1 CCDC8 TRMT5 PHLDB3 TRPC3 SRP9 BRIP1 MAD2L1 GNL3 DHX34 CKAP2L RASGEF1C THAP7 RPL23A SLC25A5 MAPK14 PLSCR4 METTL1 OGG1 KIF20B SMG7 EIF5 PKMYT1 ENTPD8 E2F2 TSN LIN52 ANLN EEF2K STARD9 SYN2 FAM81A PAFAH1B3 CAPNS1 APH1A KCTD12 NOTUM NAV2 AFG2A L1CAM GAD1 TIGD5 RHPN2 CDIPT SPHK2 CTDSPL2 PBX2 ATRX TLR10 LY6K TUBD1 PPP3R1 PIF1 MSRB1 UXT LTN1 PLOD2 ATF1 FNBP1 RSRC2 CCT4 GEN1 SGMS2 SPIN4 DARS2 ZBTB22 INO80B DHFR INSYN1 KCNQ5 OTUD4 LRRFIP1 RPL39 CHRAC1 KIF1C ZFP30 ENOX2 CNIH2 DEPDC1 EZH2 TGFBRAP1 SPX PMM2 RPEL1 GLUL ARMC1 GATA2 RPL21 EBAG9 KCTD17 CPAP ZNF197 PPP1R2B FZD7 RGS10 LSS MRPS34 CAMK4 HEG1 CRLF1 PUS7L ZRANB3 NCAPD3 H2AX DARS1 HSPA14 SYPL1 RHOXF2B EIF4A1 GAN USP51 LCOR SRSF7 SOCS2 UBE2T TBL2 GDA CAMK2D CYP24A1 MAP9 ZNF586 SLC15A4 SFR1 C12orf43 LIN7A SUV39H2 RPL10A CREBZF CCS ADK NOL12 ACTN2 HNRNPA2B1 ZNF546 C19orf47 RNF13 PRRX2 RUMY2 AURKA PGK1 CGGBP1 WDR5B ERI1 RASSF5 DNAJC14 MRPS28 LYRM2 THAP9 CKMT1A GREB1L BRCA2 CIT FOXJ1 EFHD1 PCLAF MRPL1 ANAPC10 RFK WIPF1 CYC1 KAZN IQCC DACH1 DLK2 PHTF2 SET CAMK2N1 PTRHD1 CCDC22 H3C8 NT5C ATPSCKMT TMEM200B NTAQ1 CCNJ HEMK1 COX17 BRCA1 ATAD2 LYNX1 MTMR12 TXN CCDC142 MTBP BMP6 NKX2-4 NMRAL1 ZNF283 ALOX12B EEF2 WDR43 APPL1 NUDT12 DHX33 DPYSL5 TMEM97 HMMR RPL18 SMC1A USP32 ZWINT ATF2 ZNF649 STIL LHX2 BCKDK CENPU SAMD11 PARP1 LIPG WDR35 TVP23C WDR77 RPS27 NUDT1 HUS1 OGFOD3 VRK1 WASF2 NOL4 MID1IP1 TMEM88 TMEM65 UBE2Z ENSA SIM2 MRRF CENPL TMEM143 NDEL1 TSR3 SKIC2 CDK2AP1 RCAN3 RIF1 SAT1 PAGR1 PGGHG C8orf44-SGK3 MICOS13 APEX1 MRPL3 FOSL1 TAF9B TRA2A AMDHD2 IRF5 STK38L SNAPC5 NEK2 TASOR2 TBC1D15 UCHL3 RANBP1 FANCA SLC25A33 RPL18A IRX5 NOC4L RASSF8 HTATSF1 CEP44 PTGER1 DLGAP5 GBX2 TUBB4B FDFT1 ZNF100 CENPM TMEM198 UCK2 NPM1 INSYN2B PHB2 DUS3L SOX4 SHLD2 ALDH1L1 SIGLEC10 PACS1 ANKRD36B FUBP1 COBLL1 CDCA8 BRD8 TNPO1 KMT5A PATE2 DCAF1 ADAM11 TFG FAM149B1 AKAP5 HPCAL4 PUDP DOCK9 HNRNPH1 PAXX LRRC10B ZSWIM9 SLC25A17 NTM CETN3 ANKRD2 TTC31 GINS4 ADRB1 RPL30 DBNL CASP8AP2 TMEM160 ANAPC15 SNRPD1 PSMA7 ZNF69 MRPL37 ZNF446 MGAM RAP2A ARHGEF28 AHNAK2 SMS ANKRD18B MC5R C9orf72 FAM131A PIM1 TMEM234 CCNB1 DENND2C GNL3L VPS54 JPH1 FAS FADS1 TEAD1 CPNE1 TSSK6 SCG2 HYI C14orf93 SSB ZBED5 TRMT61A IFITM3 RPL12 CRIM1 SF3B3 RNASEH2A AK4 PIMREG NELFE TRMT2A FAAP24 NDUFA11 PPP1R35 NEXMIF CKMT1B DFFA EEF1AKMT2 ZNF33B NUP50 KLF14 STARD5 ELAVL3 DSN1 OSBPL10 TMEM158 HOXA13 NFIB CCNB1IP1 SLC25A52 HELLS SOWAHA MPP7 RHBDD1 PELI1 CENPN IQGAP3 RUMY4 DCLRE1A GEMIN2 PKN3 ZDHHC20 CDC25C BIRC5 ZNF582 LCMT2 GABBR1 CHTF18 SLC4A8 LPIN2 MZT1 RAD17 CHAF1B PKDCC SERBP1 ESYT1 MYBL2 CCNE2 PCGF5 MYO5B PFAS RFC5 ARPC1A GMEB1 CREB3L4 PDE4A FIZ1 GABARAP FEM1A TMOD2 EEF1A2 NCBP2 GPR180 CKAP4 MND1 MSL3 MRPL20 CRH FAM89B PPP1R2 SLC25A1 RAB3IL1 PRSS21 BCOR PUM3 TEF MATK GEM RELL2 RPL29 ZNF235 MMAB GNAQ ZC3H15 RPL23 PUM2 ZFP91 NAGA SRCIN1 ALDH18A1 TAF3 BACC1 C9orf43 RPS6KB1 MSH5 FJX1 TUBB8 CYP2E1 UBE2S DMBX1 EIF3D MINPP1 TRIQK NLE1 ADD2 OGFRL1 TFAM DENND10 ASPM FUZ BRME1 BNIP3 KCNK2 DGKH HOXC8 GAS2L3 NUDT11 HMGB3 DOCK11 PFDN4 FAM13A MAPK6 ANKRD9 ILF3 SNRNP40 DRAP1 CPNE3 FIGNL1 SMYD2 WT1 PREB HSD11B2 VASH2 CAMK2N2 MAML2 RPF2 PIM3 BLTP3B RPS14 RACK1 POLA2 RPF1 HOXA9 ZNF221 SNAPC3 HDAC8 GAR1 DEK JADE3 TMED6 COA6 PPCDC CDCA3 SNRNP25 PRR13 BNIP3L C2orf76 DYNC2I2 GALNT13 BBIP1 CZIB UTP18 HYPK COMMD7 SATB2 PSMD7 RPL13A DBF4 BORCS8 SIRT1 PALM3 ZNF527 NOC2L NKAIN1 AK5 BTBD2 RAB1B ACD RPL35A MAP3K20 SLC35C1 HMG20B RPL39L ETS1 RPL7A TYMS SENP2 NCAPG2 PTX3 SNRPB LIG1 SAR1A POLG2 HBA1 TRIML1 ADCY9 CCDC61 CFAP97 TACC2 TMPPE CWC22 MTCH2 CUL2 IRF2BP1 NOL9 NOL7 ARL6IP1 CCDC110 UAP1 PPP2R5E AURKAIP1 PRPF18 POLR3G ERCC6L2 SMC4 DDX21 SAMD8 KCNJ6 ETV2 SRSF10 GPAM PPAT RIN1 GADD45B TROAP KIF4A CENATAC DLG3 HAUS4 MTAP NR3C1 DHCR24 RPL38 OSGIN2 NAXE IRGM FAR2 IRX3 HAUS7 EIF3G LIMS2 SUV39H1 EXPH5 PKP4 GRK4 TIMM9 FUOM AGTPBP1 ZNF418 INPP5F CHORDC1 SKIDA1 GPN2 MOB1B NXF2B RPUSD1 KRT222 ING3 HOXA7 ZBTB2 ALG10 WASHC3 RECQL ZBTB12 PAK1IP1 GABBR2 RRM1 POLR1G BOP1 CCDC184 KRTAP2-3 ZNF680 DNAJB7 NKAPD1 CLNS1A CUEDC2 BMI1 KIF15 ZNF492 RIMBP3 MRPS31 RPL28 FAM111A WDR18 RPL7 ZNF480 TCAF1 TPRKB RFX5 CMIP PABPC3 HUNK CACNG7 KRTAP2-1 C19orf73 JMJD4 DLX1 RIMBP3C CTRC AXL EIF1B PSMC3 PSMC1 KLF11 SLX1A STK26 SIX3 PUSL1 SLC2A4 TRMT6 ZNF780B TCF19 RFC4 TPPP GRHL1 YBEY HMBS MBTPS2 SRRT MYO5A RPL26L1 GTF2H2C GRIP1 ZC3H10 GABRD DUSP9 MAN2C1 PDS5A YES1 USP34 DCLK2 RAD18 MRPS33 GTPBP10 KLF2 TAF1D EIF4G3 DDX46 MRPS18B WDR24 DNAJC8 CALHM4 SNX17 USP40 GALE E2F4 RHBDL3 TTLL6 MRPS16 MT2A PCID2 YARS2 KRR1 IFNAR1 TRAPPC10 KCNC4 CLMN FIBP IL1RAP CEND1 CDC45 UAP1L1 GALNT1 SCAMP3 AIRIM NIP7 TFB2M ATG5 TRABD2A RNASEH1 CDC27 PDE7A RPL37 RASSF1 YARS1 SPDL1 AMD1 CD68 HNRNPUL2 SKA1 TULP4 SAMD15 PIKFYVE CEP72 CLTA GRIN1 FEN1 HYLS1 SAP30 PGP FUT4 PTAFR TUBG2 PRIM1 TMEM209 WNT5B HNRNPU ANKRD36C HOXC13 PDIK1L LDAH DPF1 DPY19L1 CDCA5 DIPK1B NEIL3 ZNF445 IRAK1 LRRCC1 MLST8 TMPO RMI2 ONECUT1 LSM5 KLHL14 COMP BORA GRAMD4 LENG1 CBS ZCCHC4 CNRIP1 UBE3A ZNF724 BRI3BP POLD1 ZMYND8 NLN POLR2E RPL22 ZNF324B CFAP157 ZNF443 PRR16 RAD54L RAB35 UBL3 BEND3 MRPL50 FYTTD1 PARPBP STOML2 TMEM223 IL17D RRS1 RP1 SLC4A3 TAX1BP3 NAA40 FAM111B YWHAE SRSF3 MED30 TP73 RAD51 SNX7 EBNA1BP2 MRPS12 DGKA SLC29A2 RPS15A BARD1 CYB561D2 HTRA2 THOC7 PSIP1 ALMS1 ECSCR PABPC1 SSRP1 LRRC4 LIN28B SLC25A25 THTPA RPTOR FN3KRP TLCD1 TMEM39B MTRR HNRNPA1L3 RPL7L1 EXO1 DDIAS METTL27 ANXA2R WDR76 ADAP1 CS STK17B SCAND1 ACBD6 PHYHIPL RPL27A GINS1 EXOSC6 MTDH MANEA TBC1D7 TANC1 MGAT2 MAP1B MOCS2 ARHGAP33 CDT1 MRE11 ZNF26 NCAPG MOK NHP2 UNG NRGN ZNF135 MIA2 ZNF611 DIAPH2 SH3GLB2 ANKRD16 BLVRA PREPL CCDC117 CLDN16 IMPDH2 PTPDC1 RASA3 RSL1D1 HOXD13 SLC25A10 SREBF2 FPGT ECHDC1 KCNS2 SARS2 PRMT3 NUDT8 IWS1 MLH1 RHPN1 LBR IGF2BP2 RBMX NOP58 LRP6 NDUFAF3 EIF4EBP1 DIRAS1 ARHGEF39 CXXC4 TPX2 ZNF414 TOMM40 LIMS1 CEP192 TTBK2 ATP13A3 RPL26 RPS10 GMPPB BRWD1 VCF1 RPS7 NUDT10 RPL5 MRPL12 ST8SIA6 RPS24 KIF20A WBP11 CTNNAL1 C21orf91 EXOC5 PPP1R14A SUSD4 POC1A RTN4RL1 ZNF804A EIF5B MRPL23 FAM20C ZNF383 RAB24 MANEAL CPSF2 AMZ2 ARHGAP21 RAB14 C8orf33 PRMT1 KNL1 TMEM141 RPS3 EN2 SMN2 UBP1 UBE2J2 G0S2 LMF2 RAD51B ATP1A3 ORC1 RBM17 ZNF524 TSEN15 NOC3L HNRNPM NIFK MDFIC ZBTB42 PTPN4 CEPT1 AP4M1 TUBB6 WDHD1 SLC7A5 DYNLT3 NDUFAF8 SYDE2 SLC29A1 METTL26 WNT10B MRPS17 ELOC UTP20 ACSS2 NUDT6 IPO4 PTMA NFIC MRPL27 LRRC19 POLE TMEM87B PITPNC1 ZNF485 CKAP2 NUDT15 PCDHGB2 TSLIG3B PABPC4 RUMY1 KCNJ12 ZDHHC21 ADI1 CEP57 TUBE1 HNRNPD BLMH TEX15 SEC22B RAB23 TMEM121 NDUFS5 BHLHE22 ANKRD62 ARHGAP18 MRPS18C NCAPH GOSR2 PCDHGB1 RAPGEF6 ZMPSTE24 PIK3CG CKS2 ZNF695 TMCO6 ZC3HAV1 ZFAND1 CGAS NECAB3 KPNB1 PSMG1 CWC27 NDUFB11 TMED10 CCSAP ST13 TPT1 SAA1 ZNF268 ZNF799 NXPH4 DIPK2A ERFE STMN1 TTI2 ARMCX4 ABCG4 CSKMT RPP14 GTF2H2 RPS9 PLEKHB2 SRBD1 AGAP2 SKA3 SUCLG2 GPN3 CNTLN KNSTRN AVEN RAI14 PGRMC1 DAGLB DPP9 SLITRK5 GDAP1 FZR1 DDX49 GAS1 ZDHHC22 PLK4 CCND1 LRP8 TEAD4 EXOC7 ZNF439 ATP11C ANKRD20A1 PNKP ATP6V1E2 ZNF146 DGAT1 FASN SLC1A3 MLX SLC25A39 NME3 PHF5A MRPL46 RAB29 DET1 TMEM170B ENY2 TACC3 BDP1 ZNF200 HBQ1 CHAF1A TMSB15A EFEMP2 ZNF704 MNX1 HNRNPUL1 KIF2C LNPEP SRSF12 FAAP100 FBXO38 CENPH GLYCTK MUS81 CHML HSPD1 TFDP1 NUF2 RPL3 STAG2 AHNAK CATSPER1 NFKBID RIPPLY2 IDI1 FBL FBXO43 DBF4B TUBG1 CNTROB MTFP1 CENPC QKI UVSSA GTPBP1 POLL SPRTN SAPCD2 ZC3H7A FOXM1 SNRNP35 LHFPL2 NCBP1 CSK NSD2 HP1BP3 RPL27 THAP5 ZNF619 ZGRF1 CPLX2 SCAF11 DDR2 GPR37 NDUFA8 CCN1 DDX28 RUVBL2 PDK1 ZNF460 PIAS2 SMPD2 QSER1 SMIM20 RAP1GDS1 TKFC HBA2 THSD1 ZMIZ2 CENPF PLAC8 ARFIP1 ARHGAP11A HNRNPA1 NPRL3 CEBPG HNRNPA1L2 HSPA8 LYL1 DTYMK CDC42EP2 RPL11 CCDC15 KIF23 MYCL SLC25A40 CDC7 PRMT6 NRARP C4orf46 ZNF764 TLCD4 CCDC121 SNRPC NUCLEOLIN HMGB1 HNRNPA3 INCENP EMG1 HOXB2 HDHD2 SUMO2 EXOSC9 ERCC1 NXF2 SUPT16H MAMDC4 RUMY3 IQCJ-SCHIP1 KCNJ3 ZNF584 SLBP OLIG2 OIP5 VMA21 UHRF1 POLQ AVL9 USH1G PSRC1 RNF168 IVNS1ABP PDE8A FOXO1 CFL2 RPL19 ZNF581 GGCT RPL34 ZNRF2 SMNDC1 ANKRD36 POU2F2 DDX39A SMAD5 RPL31 RAD23A MARS2 PI4K2B UBE2V2 DCLRE1B PSMB2 VGF PPARGC1A SGO2 XPO1 ARMC6 SDC1 CXXC5 PCDHGA4 AGPAT5 NEUROG2 GRAP PRKD1 NT5C2 BICRA RPE LRRC46 RPL4 DMC1 TOMM40L RPS16 PDLIM3 TVP23B PPP2R1B PRPH KHDRBS3 MLH3 SLIRP ITGA6 RECQL4 HAGHL ABRAXAS2 SLC6A15 APOOL RPL17 ZCCHC9 CD70 LDLRAP1 ADAT3 IDH2 CDH4 SCHIP1 VPS4A CACNA1H RAB39A RBL1 CKB RPS18 TATDN1 CHEK2 ADAP2 EMB GET1 NUSAP1 PER2 DLX2 NDE1 VEZT RPS25 C5 MAGOHB UBE2M ARID3A SHTN1 ACADM RBPJ CDC6 UBL7 PCGF6 BATF3 SMG9 MLLT3 GPT2 MIX23 ZNRD2 EPS8 LYRM7 FNDC3A PPDPF NR1D1 EIF3K PRKAR2B SLC6A9 ING2 ELOVL2 ZNF701 ZFP36L2 KIF18B CHMP2A SEMA3F EIF2A BMAL2 CRIP1 CST6 METTL2A MOCS1 NSUN2 MRFAP1 RBIS NUPR1 ZC3H11B CXCL2 TCF3 FAM149A TIMM13 ARL5A SF3A2 ZNF45 GCFC2 HDGF ATP8B2 ID4 MUTYH E2F1 ABCE1 VHL LYPD6 TCP1 STRBP PKIA NR2F2 BUB1 BOD1 KMT5B NPR1 SRRM3 PDF ZNF17 ABHD16B PRP4K AHCTF1 CHAC2 STX8 TMEM168 CMC2 ATP8B3 TNFAIP2 EPHB4 NIN FNIP2 EIF4EBP3 SLC25A11 ASRGL1 BNIP1 VPS28 NFIX HROB CCDC77 RASA2 KRIT1 EMC9 PSMB6 GTPBP4 RPS11 TARDBP ALG10B PAK2 RCC1 OPLAH MRTO4 UTP11 RAD52 ABHD11 RPS2 PSMC5 SLC43A1 HORMAD1 FBXO45 SMCHD1 SPC25 TOMM22 TMSB15B CEP83 S1PR5 KIF26A ZFHX4 C2CD4C RPL36A PHOSPHO1
Column: 41467_2018_6247_MOESM5_ESM.xlsx-S2_3_Down_genes_of_shZZZ3-2-annotation
Caption: with the cells treated with a non-targeting shRNA (Supplementary Fig. 8a–c and Supplementary Data **2**)  Supplementary Data 2

Paper: PMC6138639 (part 1 of 5)
